Source: Rummagene, which extracts columns of genes from supplementary tables. Genes are given as human symbols even where the study used another organism, and not in the table's order.

Genes (16): CCL8, IL6, IL17A, IL15, IL10, CCL5, CXCL5, CXCL10, CXCL1, IL4, IL13, CCL4, CCL22, IFNL2, CCL2, CCL3
Column: fimmu-10-01229.nxml--Cytokine
Caption: software (Luminex Corp.). The minimum detection limit for the assays can be found in **Table 1**  Assay sensitivity determined as Minimum Detection Concentration plus 2 Standard Deviations (MinDC+2SD) for the Milliplex® human cytokines/chemokines quantifiedIFNα2INFγCXCL1IL-10IL-12p40IL-12p70CCL22IL-13IL-15sCD40LIL-17IL-1RAIL-1αIL-1βIL-4IL-6CXCL10CCL2CCL3CCL4TNFαCCL5CCL8CXCL5IL-28A

Genes (142): DIPK1A, PLAGL2, HP, CCL4, RPS29, TYMS, OLFM4, HPS4, PPM1B, RETN, TENT4B, BCL11A, UGCG, MRPL11, SEPTIN4, TMEM161B, HHLA2, ZKSCAN4, SERPINB13, CPT1A, GCLC, RASSF4, CYFIP2, SLC6A2, GALT, ALKBH4, PPARG, FOXM1, REXO4, SCAMP3, RIPK1, BRWD3, PSMB7, LIMS2, NDE1, RAD51D, TRIM44, IFITM1, GAPT, IFI27L1, NPM3, NTSR1, ATP12A, AURKB, SLC25A45, KPNA2, LOXHD1, CERS4, TK1, LRRC43, COL17A1, MT1E, NKAPL, ABAT, GNL1, APOL3, APOBEC3F, SCRN2, SKAP2, NME6, PADI4, PDGFB, MYCN, EPCAM, RPUSD2, PCBP2, CCDC134, LY6G5C, RFX3, MARCHF9, LTA, B3GNT5, SST, NR1H3, ZNF32, CD79B, MYL6B, POP5, ACOT7, UTP23, TLR10, HAUS4, PFDN6, MT1X, XAF1, RSPRY1, REP15, SPATC1, PGLYRP1, KAT2A, JADE3, NUB1, CPEB2, CCDC81, BIRC3, MECOM, TOMM22, MKRN3, GINS2, MMP7, FCRLA, STAG3, ALDOC, ZNF197, AFAP1L2, CEACAM8, TTC1, ZDHHC5, TRAF1, ADCK2, ZSCAN2, PTGR1, CD101, ZNF395, PGLYRP2, UBL5, GYPC, COL4A2, IL17RD, TGIF2, STN1, TCEAL9, ETV3L, TNFRSF4, LYSMD4, CLIC5, CYLD, STRIP1, ICOS, ZDHHC19, SPECC1, MAPK8IP2, SERGEF, TRAPPC6A, BCAS1, ARHGEF5, CEP63, ULBP2, MT1A, CYB561, SLITRK5, SSX3
Column: Table_3.XLSX-SUPP_TABLE_S3-Supplementary_Table_S3_-_Differentially_expressed_genes_in_Meniere_Disease_with_low_levels_of_IL-1β_and_Vestibular_Migraine_FC_2_p-value_0_02
Caption: in PBMC from patients with VM to MDH and MDL separately (Supplementary Tables 2, **3**)  Click here for additional data file

Genes (275): B3GALNT2, BSCL2, NEFL, ITPR3, BICRA, TAS2R4, ARMC5, CARD11, DPF2, ZDHHC5, ISOC2, CHTF8, LRCH3, CD52, DEXI, AMFR, NAA60, MIER2, PROCR, KBTBD4, SKP2, TMEM216, DBNL, ZNF566, GZMB, FDX2, CRBN, LCAT, FHIP2A, DHX33, CLEC2D, ZFYVE1, FBXL20, HP1BP3, SLC16A7, BTN3A3, SNURF, DNA2, ARIH2, SLC25A22, INO80D, FXR1, TMEM38B, CRYGB, BMF, ROCK2, DHRS1, ASB13, USP34, RBM42, DNHD1, POLR2K, MXD4, GPRASP3, RASGRP4, UBN1, ZNF664, NDST2, PARP4, ANO6, ASXL1, EPHB2, GSTO2, XPO4, PRR7, RYK, KAT2B, IKZF1, CD101, PDS5A, KDM3B, NIBAN2, CNN3, BNIP3L, GNL1, STOML1, TMLHE, PPBP, LONP2, POLR2E, COPS7B, CLDN12, TMUB1, RAI14, TRIM44, CEP192, UNC13A, KBTBD2, MNT, UBA6, LHPP, LPP, DHODH, PRDM4, SP4, GIMAP4, CCDC25, ZNF205, PLA2G4B, CEP63, CSF3R, ZNF275, PRPSAP1, MPP7, SBK1, LRWD1, CRIM1, GNG7, NLGN2, XAB2, RNF38, SLC35A2, MEI1, ATP8A1, UNK, CYP27A1, CPT1A, CD302, POF1B, GYPC, WDR19, CCDC93, FBXO4, CARS1, P4HA1, PEDS1-UBE2V1, MMP10, PPP6R2, CASC3, TTC13, LUZP1, ZKSCAN4, CALML4, MLKL, LGALS8, COA3, ITM2A, SMG1, SNX24, REPIN1, GLS, CDKN1B, HEATR1, RTKN, DDHD1, TMEM198, TMEM200A, PDGFB, ORM2, KLRD1, PRKAG2, PPP4R3A, TCEAL9, SCG5, AMER2, PNISR, TNFRSF4, TRPT1, S1PR3, BCL2, CUL4A, DCAF5, MCM7, REPS2, SIL1, NHERF1, OSBP2, GAS7, CDK2, ZNF514, ATP5MG, PSMB7, ATP5MC3, LCN1, SERPINB9, ARAP2, LRRC41, PCNX1, CLK1, WDR54, ALDOC, ICAM2, TTC39C, ECPAS, EIF5, SLC26A6, TCAP, CNOT2, SLC41A3, DNAJC11, SRPK1, LRP6, FABP7, PGM1, PLP2, ETNK1, GATAD2A, SAC3D1, KLRC1, BRD8, IDO1, B3GLCT, KAT14, FAM53C, PYHIN1, KCMF1, P4HTM, SLC9A1, NKG7, TMIGD1, TMEM126B, CST7, PDLIM7, GFOD2, VEGFA, SAFB, CDH10, PTPRT, TNRC6B, PSD3, TPI1, RFX1, FAF1, BEX4, DAAM1, RPP21, FGFBP3, GBE1, TENT4B, MYBL1, PEX5, RABEP1, RBM33, GFOD1, FES, APOL3, KLHL22, TCTN1, SLC37A4, PLEKHF1, NR3C1, GRAMD1A, ATP2B4, DFFA, WWP2, CYLD, SLC2A1, FBXL2, DYNLRB1, NPRL2, GALT, SRPK2, UTP23, RP9, RAB11FIP5, GLA, CCSER2, FBXO8, BTN3A2, CERKL, SPRYD3, E2F6, CUL2, HOXD4, FKBP5, NDRG3, CACNA2D2, PDE7B, UBA7, MAMDC4, CRISP2, ASAP1, GNLY, CFDP1, EYA2
Column: Table_2.XLSX-SUPP_TABLE_S2-Supplementary_Table_S2_-_Differentially_expressed_genes_in_Meniere_Disease_with_high_levels_of_IL-1β_and_Vestibular_Migraine_FC_2_p-value_0_02
Caption: gene expression profile in PBMC from patients with VM to MDH and MDL separately (**Supplementary Tables 2**)  Click here for additional data file

Genes (769): RNASEH2B, FBXL2, CYB5R2, FLI1, BSCL2, KCNK7, SPP1, TLR5, NLGN2, DYDC2, MYO15A, SPRYD3, PDS5B, CCDC77, CITED4, GNG13, DLGAP4, ALDH1L2, WASHC1, VAMP5, JMJD6, STK25, LAMA1, DNAJC17, TRIM4, PLOD1, KRT24, CXCL17, PAK6, ABL2, MUC4, CACNG4, COA3, LYZ, CCNA1, LRR1, ZNF169, EFCC1, PARP2, UNK, SYNGR2, LYSMD4, SCRIB, B3GNT9, DIPK1A, UGGT2, FCHSD1, DNAJC5G, SOX8, SEPTIN7, ZC3H12C, CD79A, SLC2A4RG, SPAST, NUDT19, KALRN, NLRP3, TMED4, PROKR2, HCCS, ESRRG, EPM2A, ZNF613, OGFOD2, CFP, WNT10A, TBX22, CELA3B, ZDHHC13, PPP6R2, CD86, TTC16, KIF5A, GZMH, MBNL2, ADH7, SIPA1, PIGQ, VASP, ULK1, CHST3, IL17RC, TM9SF1, SRFBP1, TCF25, MAP3K6, STIMATE, NOTCH4, WDR97, DNMT3B, UGT2B11, ANKRD33, NOL8, POLR2M, PNMA8B, TMEM18, SBK1, MPO, KLHL7, ANKRD53, TAB2, DUSP15, KLRF1, RUNX1T1, RAMP1, ATXN2L, NHERF1, CARD11, VGLL4, VN1R1, ARAF, ZNF629, NHLRC3, SNX24, CPN2, USP28, CNNM4, ZFP1, PLPP1, SYT7, TTC28, BYSL, SPC25, EAPP, CNOT4, DNAH1, PTK2, MEF2D, HACD2, LGALS8, TCAP, GIGYF1, HYAL3, TEX101, DDX39B, BCL7B, CDCA4, KLC1, EIF4EBP1, TMEFF1, TSPO, FAF1, OSBP2, BAD, CHRM4, CLK1, PHF6, ATP13A3, GLIPR2, HEATR5B, RAMAC, CERK, CD99L2, FBP1, TP53BP2, MTPAP, ELF2, ATP13A1, SIGLEC10, KDM7A, CDC50A, KDELR1, E4F1, PTPN4, CABLES2, TIA1, CTDSPL2, CD55, BRIP1, ATP5IF1, TLCD3B, IGF2BP1, ASH1L, GBP3, RPUSD4, OR6Y1, DTX2, CALML4, ATP8B4, UCK2, MELK, TSPAN17, STOML1, FGFBP3, NKX1-1, SNX21, FBXO16, SMAD1, TMEM39A, SLC10A7, RPL39L, CXCL8, CEP295, CDH10, NPEPL1, ERP44, NHSL3, FNBP1L, APOE, LRRC58, LRRC20, CUL4A, LRRC15, CAPZA1, FKBP8, ING4, MTMR8, CKMT2, FBXO38, SP4, ROCK1, GNG7, SLC27A3, RNF128, PYHIN1, LOXL1, LGALS2, COPS7B, CPT1A, RASGRP4, CADPS, SLC8B1, NAA60, CCND1, MAP3K1, POP7, EIF6, CLCC1, TCEAL8, AKT1, PURA, TAMALIN, KLF12, MAPDA, RABL2B, PRKRIP1, SP1, CLK2, CTR9, DNAJC3, FXYD2, BOK, ISOC2, DGKE, NFATC2IP, ABCA3, VPS13D, GNL3L, CSN1S1, NIPAL1, ZSWIM7, SYTL2, LAMB2, ARFIP2, ASCC3, RDH11, BRAF, FCRL4, DERL3, SACM1L, MAP4K2, AJAP1, LEPR, GRB10, AMPD3, SOCS4, LCMT1, EZH1, TGFBR3, ADHFE1, LINS1, KRABD3, PIAS2, DNAAF1, SPO11, HPSE2, MYF5, MSL2, GET1, ZBTB44, NF2, ZRSR2, RPL37, CMTM3, CHI3L2, HMMR, AFMID, SLC9A1, TAPT1, CMPK1, FBN2, CEND1, PJVK, GART, ZNF20, SPG7, CRTAM, ZNF213, CDKN1A, KANSL1, SKP2, REPS2, PCBP2, LHPP, ABHD13, SEC14L3, SPNS1, CD52, MRPS25, GSDMB, WIZ, TRPV1, PTCD1, PPOX, ACCS, CCR3, PIGH, MAX, GSTCD, RPS6KB2, PRSS23, FMNL3, RASSF7, NME8, COG5, USP8, YBX2, FER1L5, DDX11, SDCCAG8, RAB3IP, IDO2, FYTTD1, CAT, MAN2B2, NABP2, LAMB3, GPIHBP1, CNGA3, TKFC, UBAC2, AMY2A, GNL1, CASQ2, GCA, IFT122, ZNF765, CPSF4, ALDOC, DEXI, BCAS4, CLN8, RGMA, CLK3, ERLIN1, MSTO1, LAIR2, NCKIPSD, WSB2, PLAG1, EXOC6, PURG, DYNLRB1, BLVRB, LRTOMT, SLC5A9, ARMC5, SP3, SELENOP, NFIC, VDR, BMF, SAFB, ARK2C, MAFG, LDAF1, CSF3, DHRS1, ATMIN, AK1, NNT, AFTPH, PLA2G4D, KLF2, PCYOX1, MAP4K4, IGF2BP3, ATP2C2, PCDHGA5, TBCCD1, CETN1, EPS15L1, PPIE, TMC3, CD276, PARP6, TRPT1, NUAK1, ANXA11, MAPK14, SRSF11, INPP5F, WSB1, ICAM2, EFHC2, PRR7, PBX2, ZBTB38, OR14I1, ZBTB11, PTGR3, MIF4GD, BAIAP2, SUMO2, STIM2, CDKN1B, TTC13, NCAN, VEGFB, UBE2D2, HOXA6, TMTC4, F11R, ABTB1, HDAC4, STAMBP, SCAMP1, PNPLA8, TMEM88, CLEC4E, PSAT1, RSAD1, MYBL1, CCM2, PDGFB, DCUN1D4, ZDHHC8, SLC10A3, RRP1B, HMGB1, SS18, ITGB1, MAGEL2, TUBB3, SHQ1, DCTN4, PLXNA1, ZBTB6, RABL2A, ZC3HAV1L, LIPN, RNPC3, NENF, FZD8, H2AC11, UBE4A, TMUB2, CD79B, H3C1, GRM2, CNTN5, MYL5, MARS2, TAFA4, PINK1, SLC1A7, SLC45A3, KRTAP10-3, EDA2R, ANKRD44, ARHGAP12, SERINC3, MITF, CTSC, LRRC8D, SLC26A6, INTS1, MAN1B1, ALDH1A1, CLEC4M, AP2A1, LIME1, MVB12B, IGHMBP2, PMM1, KIF3B, NPRL2, FRMD3, RDH5, TCTN3, SPG21, VPS26A, A1BG, SMAD5, BICRA, GCLM, MAML3, SACK1H, ZNF638, CABP1, NLRP12, CACNA2D2, OR5D16, IL22RA2, PCYT2, FASTK, MAPK8IP2, ZNF784, ZNF485, SLC19A3, GNPTG, POPDC1, LRCH4, DNM1L, CTTN, SLC37A4, RAC3, IRX1, HNRNPH1, KLHL22, NTRK2, OR2T33, EPHA8, CPA3, ADIPOQ, EIF5AL1, AKT3, ARIH2, HYAL4, ZNF821, BRWD3, WDR19, ZMIZ2, GMPR2, WDR12, RBM33, TSLIG3A, IL37, ZNF410, NR2C1, BPHL, ALG8, PFKFB4, P4HA1, KCNJ13, YPEL4, ARL15, GCKR, CAD, STK35, MXI1, MCF2L2, TRAF6, WDR44, ADAMTSL2, DYNLRB2, SLITRK5, HIF3A, ZNF251, RBMX2, DHRS9, SIT1, CAPS, GLDC, BICRAL, KHDRBS3, SLITRK1, ARHGAP21, MXD1, TOX3, SSX3, ICE1, ACTA2, IQCN, SLC12A8, EIF3A, NFAM1, TMEM163, HERPUD2, ATXN1, STING1, FAHD2A, FHL2, RAB33B, TCF19, PLEKHG3, ABL1, AKR1C8, H2BC12, ZNF358, DOK3, R3HDM1, TMIE, RFX2, ANKZF1, SLC4A1AP, FOXRED2, WDR54, MAMDC4, SLC35D2, ODAD3, SREK1, SCNN1D, BAZ2A, CRYBA2, LARGE2, RDH8, OR5AR1, EFNB1, PPP1CB, CARD8, ZNF3, PHF21A, BRMS1, IKZF4, ABCG1, TTC5, RAB35, ADD3, SPOCD1, GPSM1, DRC2, PRKCB, APOC2, TUBGCP6, FUBP1, CCDC149, DPP7, SUGP2, TNRC6B, CS, ARHGEF18, PI4KA, GPR19, WDR55, MS4A6E, SLC30A4, ARHGEF10L, PLCZ1, PTPRA, RNASET2, FAM53C, EVI2A, UQCRH, RNASE10, ZNF69, DEFB128, EVI2B, NEUROG1, CAV1, TUBA3E, TTC38, PGD, UBE2F, AP1B1, ABHD12B, IL11RA, ZNF281, CBX8, BCR, SAR1B, SDC3, CIAPIN1, PPID, ORM2, DICER1, EZH2, PDZD4, PLA2G4B, NECTIN2, PPFIBP1, ZDHHC16, IGFBPL1, CAPS2, RNF13, PRKCZ, RNASEL, PLEKHA1, FAM13A, TNFRSF18, XPA, PDP2, PRC1, ENO3, MAOA, SLC38A2, TRIM45, KAT2B, KLK11, SOHLH2, IFFO1, LMO4, NSMF, CLCN3, MAPKBP1, MATK, LSM5, CLDN14, PMS2, GUCY1A1, HTRA4, NXF3, TFIP11, SLAMF6, AMY2B, CARMIL1, RXYLT1, ZFYVE27, PLCB4, PRKRA, NAB2, UCN, TAS1R2, FAM111A, FABP4, DTX1, CNFN, ANKMY1, BCL2L11, TAF8, HEXD, GMEB2, PIWIL2, PAK5, SLC2A10, CASP3, GPBP1L1, NAPRT, DUS2, MOCS1, CDKL3, PATL2, ACAD8, RFC3, CBLL1, CHGA, TSEN15, ERBB2, CTNNB1, TOGARAM2, CDC14C, ALDH1A2, ASB7, H2BC3, DXO, SLC35G5, BNIP3L, TP53I13, FAM8A1, SLC44A1, DNASE1, ZNF716, FOXO6, GATAD1, MCM2, VPS16, MTHFD1, FOXO4, TENT5A, BAG1, MRPS6, EXOSC8, NANP, CCT5, SMYD4, POLR2E, SLC38A6, P4HTM, DBNDD1
Column: Table_1.XLSX-SUPP_TABLE_S1-Supplementary_Table_S1_Differentially_expressed_genes_in_Vestibular_Migraine_and_healthy_controls_FC_2_p-value_0_02
Caption: with VM and healthy controls and found 832 DEG (p-value < 0.02 and FC>2; **Supplementary Table 1**)  Click here for additional data file

Paper: PMC6558181
